Paper: PMC3376671
Gene lists read by software from the paper's tables and supplementary files (Rummagene). Names were converted to human gene symbols, whatever the organism studied; row order is not kept.

Column: v1.xml-Table_1-Unnamed_0
Genes (6): HPRT1, THY1, SMN1, SDHA, DCN, DDX4
